Paper: PMC9825537
Gene lists read by software from the paper's tables and supplementary files (Rummagene). Names were converted to human gene symbols, whatever the organism studied; row order is not kept.

Column: gkac937.nxml--Symmetry
Caption: in protein assemblies with two or more chains is cyclic symmetry (Cn, n ≥ **2**)  Summary data of cyclic and dihedral An assemblies in common clusters (#CFs_clus ≥ 5)C1C2C3C4C5C6C7C8C11C12C15C16CnD2D3D4D5D6D7D8D9D12Dn
Genes (14): C6, CENPX, C7, C3, DIO2, C4A, USE1, DIO3, ACKR2, PLAC8, UBA7, C2, C5, MAB21L3
